Gene lists read by software from the paper's tables and supplementary files (Rummagene). Names were converted to human gene symbols, whatever the organism studied; row order is not kept.

Genes (11): CD74, HLA-DMA, HLA-DQA2, HLA-DQB1, HLA-DPB1, HLA-DQA1, HLA-DOB, HLA-DMB, HLA-DPA1, HLA-DRA, HLA-DOA
Column: mmc3.docx-0-Primers
Caption: Supplementary Table S2. Data of primers for RT-qPCR

Paper: PMC10192652
